Gene lists read by software from the paper's tables and supplementary files (Rummagene). Names were converted to human gene symbols, whatever the organism studied; row order is not kept.

Genes (42): ABCB11, ABCB4, ABCC8, ACVR1, ADGRG1, AGXT, ATP7B, ATP8B1, AVPR2, CBS, CFTR, CLDN16, DRD4, GAA, GALC, GALT, GBA1, GLA, GLB1, GNRHR, HEXA, HEXB, KCNH2, KCNJ11, MC4R, MMAB, NPC1, NPM1, PAH, PARK7, PGK1, PMM2, PRNP, PTH, RHO, SCN1A, SLC26A4, SLC2A1, SLC9A3, SNCA, SOD1, SUMF1
Column: cells-13-01774.nxml-Table_1-Gene

Paper: PMC11544778
